Gene lists read by software from the paper's tables and supplementary files (Rummagene). Names were converted to human gene symbols, whatever the organism studied; row order is not kept.

Genes (100): FOXP2, FXR1, FRA10AC1, FNIP2, FOSL1, FOXL1, FLRT2, FOXL2NB, FOXN3, FOLH1, FRMD3, FRZB, FUT1, FMO3, FSTL4, FST, FLRT1, FSTL3, FPR1, FXYD1, FUZ, FOSB, FSIP1, FRAS1, FNDC3A, FTH1, FOXF1, FPGS, FOXQ1, FRMD4A, FRY, FPR2, FUNDC2, FTO, FMO2, FOLR1, FOXRED1, FOXS1, FUS, FLT3LG, FMOD, FMNL1, FXR2, FMNL3, FOXE1, FSD1, FRRS1, FUCA2, POFUT4, FOXO3, FUCA1, FOXA1, FMO1, FOXK1, FRMD4B, FOXO1, FREM1, FRYL, FNDC1, FRAT2, FOS, FRMD6, FUBP1, FOXRED2, FSTL1, FOXM1, FUNDC1, FNBP4, FRMD8, FOXF2, FTL, FLT4, FSCN1, FURIN, FLT1, FMO4, FOXC1, FTSJ3, FPR3, FLYWCH2, FOXO4, FNBP1L, FOCAD, FRMPD3, FLVCR1, FOXK2, FOXN1, FTSJ1, FRS3, FOXL2, FSD1L, FRMD5, FLNC, FOLR2, FMO5, FOXP1, FNDC5, FOXD3, FN1, FUBP3
Column: 41698_2024_509_MOESM1_ESM.pdf-61-FLNB

Genes (99): GCKR, GALT, GART, GBP3, GALNT3, GANC, GABRA2, GAS2, GALNT13, GAN, GCLM, GALNT1, GBP4, GATA6, GABRR1, GALNT6, FYB1, GAL3ST4, GCGR, GABRP, GARNL3, GAPVD1, GAL, FZR1, G3BP1, GAA, GAGE12H, GATAD2A, GATM, GALNT15, GALK2, GAPT, GAP43, FXYD6, FZD4, G6PD, GALC, GBA2, GCA, GAR1, GABRA4, GAS1, GABPB2, GAB2, GADD45B, FZD10, GALE, GBP1, GAB3, GALNT14, GAREM2, GABARAPL2, GABBR2, GALNT18, GAB1, FXYD7, GBX2, GABARAP, FXYD4, GBGT1, FZD7, CASTOR1, DRC4, GCK, GABRA3, GALNTL6, GANAB, G6PC3, FZD8, CASTOR2, GAGE2A, GAS2L3, GAS7, GBF1, FZD1, GAS6, GBP5, GALNS, G2E3, GABRB1, FZD9, GALNT5, GBP2, GCLC, GAL3ST1, GALNT2, FYN, GALNT16, GALNT11, GADD45A, GAD1, GABRB2, GATAD2B, GADD45G, GAPDH, GCDH, FYCO1, GABPB1, GALK1
Column: 41698_2024_509_MOESM1_ESM.pdf-62-FXYD3

Genes (100): GGPS1, GIPC3, GINS2, GEMIN6, GLI4, GFRA1, GLT8D1, GDPD1, GLIPR1, GGT5, GLTPD2, GCNT2, GEMIN2, GJA4, GLI3, GLRX3, GIPC1, GLT8D2, GLUL, GIPR, GLIPR1L2, GEMIN8, GJC2, GDF7, GDF5, GDF10, GLS2, GLMN, GFRA2, GCNT4, GLT1D1, GJA1, GLYATL2, GGT1, GLIPR2, GJC1, GLRB, GLE1, GEMIN4, GDF15, GGT7, GLA, GHR, GGH, GIMAP4, GFPT1, NOP53, BICRAL, GDF6, GGCT, GIMAP7, GIMAP2, GJB5, GCNT1, GINS1, GLIS3, GJA5, GGACT, GLI1, GIT1, GIN1, GDPD3, GJD3, GEMIN7, GIMAP8, GLP2R, GCSAM, GEM, GDE1, GKAP1, GINM1, GIT2, GET4, GFRA3, GDA, GJB3, GLCCI1, GLB1L, GIMAP6, GLI2, GLB1L2, GLMP, GFM1, GLB1, GDAP2, GLDN, GEMIN5, GK, GIMAP1, GFAP, GLO1, GLYAT, GKN1, GFPT2, GEN1, GDF11, GGN, GINS4, GCNT3, GIPC2
Column: 41698_2024_509_MOESM1_ESM.pdf-63-GCN1

Genes (100): GNGT1, GNAI1, GPR155, GNPDA2, GNE, GLYCTK, GNAI3, GNPNAT1, GPD1, GPR173, GNG11, GNAI2, GMPR, GPR171, GPR132, GOLGA7, GNRH1, GLYR1, GPR161, GPM6A, GNGT2, GNG8, GPR160, GPAT2, GPR157, GPR180, GOT2, GPD2, GPD1L, GPR137, GPKOW, GPR142, GPR137C, GPR141, GPR137B, GNAZ, GPR183, GPC4, GPR17, GPC3, GNG4, GMPS, GOLGA8N, GMFG, GNB2, GMPR2, GNPTG, GOLGA4, GPC1, GPBAR1, GMEB2, GPR153, GNG2, GNPDA1, GNAQ, GPCPD1, GPLD1, GPR107, GOLGA8M, GNB3, GNA11, GNA14, GOLGA2, GPR156, GPR162, GMPPB, GPC2, GPN1, GNL3, GPR19, GPIHBP1, GOLPH3, GOLT1B, GMNC, GNG7, GPALPP1, GPATCH4, GOLGA8K, GOLM1, GPC6, GOLGA8B, GMNN, GPAM, GNLY, GOLGA8H, GPNMB, GPR143, GNL2, GNA15, GOLGA8S, GPN2, GPC5, GPR18, GNL3L, GPM6B, GMIP, GPR146, GPI, GNAO1, GPR158
Column: 41698_2024_509_MOESM1_ESM.pdf-64-GLYATL3

Genes (100): GSTM3, GPR88, GRIN3B, GTF2F2, GPR37L1, GPR68, GPRASP1, GPR39, GPX7, GTF2E2, GRID2, TMEM225B, GPR65, GSTA4, GTF3C6, GSS, GPRIN3, GTF3C2, GSTK1, GTF3C4, HASPIN, GPRIN2, QTMAN, GRIA3, GREB1L, GRHL1, GTF2H5, GRIK2, GPR83, GRB7, GTF2E1, GSN, GREB1, GRIN2D, GPR85, GRM5, GPX3, GSDMA, GSTP1, GRPEL1, GPR4, GTF2IRD2, GSTM5, GRIK3, GSTM2, GRIA1, GPR27, GSPT2, GRN, GPSM1, GTF3C1, GSR, GPRC5A, GRAP2, GSTT2, GRIN3A, GRK7, GPR87, GRIN2C, TAMALIN, GPHRA, GSG1L, GTF2IRD1, GRK3, GPX4, GSTM4, GSTM1, GPR63, GTF2H2C, GRAMD1B, GPRC5B, GPR37, GRAP, GTF2IRD2B, GSC, GRIK5, GPR82, GPR34, GPSM2, GSPT1, GSAP, GTF3C5, GPS2, GPRIN1, GPRC5C, GTPBP2, GRHPR, GPR3, GRIP2, GRWD1, GRIA2, GSK3B, GRK5, GPR75, GPR84, GRK4, GRTP1, GRM7, GPR32, GSTCD
Column: 41698_2024_509_MOESM1_ESM.pdf-65-GPR21

Genes (99): HELLS, HDX, HCK, HAS1, GUCY1B1, HCLS1, GXYLT2, H2AJ, GYG2, HCAR1, HAS3, H2AX, GUK1, HECA, HDGF, HDGFL3, HDDC2, HCST, HACD1, HDGFL2, HABP4, HEATR3, LARGE2, HELQ, H3-3B, HAAO, HEATR1, HBE1, H2AZ1, HAPLN3, HBA1, HDHD2, HEMGN, HEPACAM, H6PD, GUCA1B, HAUS8, HCFC2, HBD, HAL, GUF1, HACE1, GYS2, HECW1, HAPLN1, GTPBP4, HDAC2, GUCY1A2, HAUS2, HDC, MACROH2A1, HAUS5, HAND2, HEBP2, MACROH2A2, HARBI1, HCFC1R1, HDAC7, HEBP1, GZMA, HCN2, GZF1, HAP1, HBP1, HAVCR2, GYG1, GYPE, HBM, GZMB, HDAC11, GULP1, HAUS6, HBA2, HEATR5B, HDAC1, HENMT1, HAGHL, GYPC, HELB, GUCY1A1, HBEGF, HADH, GTSE1, HCCS, HACD3, HECW2, HAGH, HEG1, HEMK1, HELZ2, HCFC1, HECTD1, HEATR5A, HAT1, HBB, HDAC10, GZMK, GZMH, HAND1
Column: 41698_2024_509_MOESM1_ESM.pdf-66-GTPBP3

Genes (97): HNRNPA1, H2AC11, HNF4A, HIPK3, HIRA, HNMT, HMGXB3, HNRNPC, HMGCR, HLA-B, HLA-DRB3, HNRNPL, HIVEP1, HIF1A, HMGN3, HLA-DRB1, HNF4G, HMGN1, HM13, HIGD1A, HMGCS1, H2BC12, H2BC9, H3C6, HFE, HERC2, HMX3, HIF3A, ARHGAP45, HLF, HERC4, HIPK2, HHIP, H2BC13, H2BC15, HMBS, HNRNPA2B1, HLA-C, HEY2, H4C12, H2BC17, H3C2, HINT2, HIGD1B, HLA-DRA, HID1, HMGCLL1, HIC1, HMGCL, HMGA1, HLA-DMA, HJURP, HHIPL1, H2BC11, HMCN1, HMCN2, HMGB3, HEXD, HNF1B, HNRNPD, H3C4, HERC6, HNRNPAB, H4C9, HGS, HMMR, HMGA2, H1-3, HMSD, HESX1, HEYL, HES2, H3C8, HNRNPF, HHLA2, H2AC8, HIBCH, HMG20B, HMCES, HGSNAT, HGF, JPT1, H2AC13, HEXIM2, H2BC21, HFM1, HNRNPK, HLTF, HIVEP2, HES7, HERPUD1, H2BC18, H2AC17, HIPK1, HLA-DRB4, H3C10, HKDC1
Column: 41698_2024_509_MOESM1_ESM.pdf-67-HEPH

Genes (100): HOXA4, HOXD4, HSPA5, PLAAT2, HS3ST2, HSH2D, HP, HPS1, HOPX, HSD11B2, HRK, HSPB1, HOXA1, HS2ST1, HPS3, HOXB9, HSD17B7, HSF2BP, HOXB13, HOXC10, HSPA14, HSDL1, HOXA2, HPDL, HPS6, HOGA1, HNRNPUL2, HSPA6, HRCT1, HNRNPUL1, HSD17B3, HS6ST2, HOXB8, HPF1, HSPA2, HOXC6, HSPB6, HOXA7, HSD17B14, HSPA9, HORMAD1, HPS5, HOXB7, HPCAL1, HSPH1, HSD17B11, HSP90AA1, HOXD3, HOXC11, HOXA11, HSPG2, HSPD1, HSPA4, HSD17B10, HOXB2, HPGD, IFT25, HOMER2, HNRNPR, HOXB3, HOXC13, HSD17B12, HSPB2, HR, PLAAT5, HOMER1, HSPA4L, HOXA13, HPGDS, HSPB7, HSP90AB1, HOXA10, HOXA6, HSPA12B, HOMER3, HOXC8, HOXA3, HOOK3, HSF4, HS3ST1, HOOK2, HSPB8, HOXD1, HOXB6, HSPA8, HOXD8, HPR, HOXC9, HRH2, HSP90B1, PLAAT1, HPRT1, HSD11B1, HPSE2, HSPA13, HOXB4, HSBP1L1, HSD17B1, HNRNPU, HSD3B7
Column: 41698_2024_509_MOESM1_ESM.pdf-68-HNRNPM

Genes (100): IDE, IFT74, HTR1D, HYKK, IFIT5, IFT88, ID3, IGF1, IFNE, HUWE1, HTR2A, IFI16, IGSF6, IARS1, HTRA4, IDH3B, IFIH1, IFT140, IGFBP6, IGF2R, IFIT1, HTR7, IFNGR2, IER5, HUNK, IFI44, IGFLR1, IAH1, ICAM3, ICAM2, HTRA1, IFI27, IGK, IFRD1, IFITM3, IGDCC4, IGSF1, ICAM5, IFITM10, IFIT3, IFITM1, ID2, ICE1, HTRA3, IFT46, IFNLR1, HYLS1, IFT172, IGF2, IGFBPL1, IGSF11, HYAL1, IGL, IFT81, ID1, IGF2BP2, IFFO1, HYAL3, IGSF21, IDNK, IFI6, IGSF10, IDUA, IFT57, IDI1, IGIP, IGSF22, IFITM2, IFI44L, IFRD2, HYI, ICA1L, IGF1R, HTR2B, IFNGR1, ICOS, IGFBP1, IFI30, HTR2C, IGFBP2, HTR1F, IFT52, IGF2BP1, IGFN1, HTR4, IGF2BP3, IFNAR2, IFT27, IGFBP5, HVCN1, ICA1, IGSF3, IARS2, ID4, IGFBP4, HTR1B, IDS, CILK1, HYOU1, IGFBP7
Column: 41698_2024_509_MOESM1_ESM.pdf-69-HTATIP2

Genes (100): IL13RA1, IL31RA, IL1RAP, IL17RD, IL20RB, INPP5D, INF2, IL24, INPP5F, IL10, IL12RB1, INA, IL34, INPP5A, INSR, INHBE, IL17D, INSC, INO80C, IL17B, IMPDH2, INTS4, INMT, IL22RA1, ILF2, INTS6L, IL33R, IKZF3, IL2RA, IL6ST, IKZF2, INHBA, ING5, ILF3, INPPL1, INAFM2, IMPACT, IMMP1L, IL33, INTS3, IL17RA, INSL4, IL7R, IL20RA, IL12A, IL18, IL15, INCA1, IL18R1, IKZF1, IL17REL, IKBIP, INPP5J, IL1B, IMPDH1, IKZF5, IKZF4, IL1R1, IL11RA, ING4, INTS12, INPP4B, ILK, IL17RE, IMPG2, IKBKB, INTS5, IL13RA2, ELP1, INPP1, INSRR, IL16, IL17RB, IL1R2, IL32, INPP5K, INTS7, ING3, ILKAP, IL7, IL36R, IMPA2, INTS10, IKBKE, IL2, IL18RAP, INPP5B, IL1RN, IL11, IL20, IL10RA, ING1, IL12RB2, INTS1, IL27RA, INCENP, IKBKG, INIP, INAFM1, ILDR2
Column: 41698_2024_509_MOESM1_ESM.pdf-70-IGSF9B

Genes (100): IQCB1, IPO4, ITIH5, IPO7, ISM2, ITGB7, IPO9, JAGN1, ITPKC, IRF6, IREB2, ITGBL1, ISLR, IRF4, ITGB6, ITGA2, ITGB4, ITFG1, ISL1, IRX2, ITPKA, ITGAX, DRC10, IQGAP1, ISCU, IRF9, ISYNA1, ITK, ISM1, JAK1, ITGB3, ITGA7, ISLR2, ITGA2B, ITM2C, ITGAL, IQCH, IRX6, ITGA4, JADE3, ISCA1, INTU, IP6K3, IRS2, ISY1, ITGA10, IQCC, ITM2B, IRX1, ISG20L2, IPCEF1, IRAK1BP1, IPMK, DRC11, IQSEC3, ITGA11, ITIH4, ISL2, ITGAM, IQGAP2, IVNS1ABP, IQSEC1, IRF8, ISCA2, ITIH3, JADE1, IRF5, IRAK1, IRF2, IZUMO4, ITGAD, IVD, IRF1, ITGA5, ITM2A, IRAK4, ITGA8, IPO5, ITGB8, ITGB2, ITPRIPL1, ITLN2, ITPR3, IWS1, IRAK3, IPPK, ITLN1, ITFG2, JAG1, ITPRIP, ITGA9, ISG15, ITGB1BP2, ITPR2, IQGAP3, JAG2, IQCE, ITPKB, ITGB3BP, IPO11
Column: 41698_2024_509_MOESM1_ESM.pdf-71-INTS8

Genes (100): JUND, JTB, JCHAIN, KCNC3, KATNBL1, KCNH1, KCNK7, KCNQ5, KCNH2, KCNIP2, KCNIP3, KANK2, KANSL1L, KCNA3, KCNA5, KCNT2, KAT2B, JUN, JAM2, KCNH5, KCNS2, JPH1, KCNMB4, KCNN1, KALRN, KCNJ16, KCNK3, JRKL, JMJD4, KCNMB1, JMJD7, KCNT1, KAZN, JAM3, KCNAB1, KCNH4, KCNJ14, KATNB1, KBTBD13, KCNK5, KCNK1, KCNJ5, JAML, KCNJ12, KCNK13, JPH4, KCNQ3, KCNQ2, KCND3, KCNS3, JMY, KCNA6, KBTBD3, KCNQ1, KCNN2, KCNG3, JOSD1, KCNA1, KCNK6, KBTBD4, JAKMIP2, KCNIP1, KARS1, KCNN4, LOC102723475, KCNE3, KCNK2, KCNJ8, KCNJ9, KCNJ6, KAT14, KANK4, KANK1, KCNA4, KCNE2, KBTBD8, KCNE1, KCNAB2, JAKMIP3, JDP2, KCNN3, KANSL2, KCNA2, KATNAL1, KCNMA1, JAZF1, KCNJ18, KCNK17, KBTBD12, KCNMB3, KCNB2, KCNH3, JOSD2, KCNB1, JUP, KCNE4, KCND2, JMJD6, JPH3, KANK3
Column: 41698_2024_509_MOESM1_ESM.pdf-72-JAK2

Genes (99): KL, KIF24, KIF3C, KIF18B, JCAD, KDELR2, KDM5D, RELCH, KDM6A, KHDRBS1, KIF4A, TRMT9B, KEAP1, KCTD18, BLTP1, MACF1, KIF27, RUBCNL, KIF18A, KIAA0408, KHDRBS3, KIF2C, CRACD, SANBR, BLTP2, KIF2A, KIAA1614, NEXMIF, KIAA1328, KIF5A, KIF11, KDM5C, PCLAF, KCTD5, KCTD6, KIAA0825, KDM1B, KIAA1958, MINAR1, KCTD2, KDELR3, KIFAP3, KCTD12, KIAA1549, KIAA0319, KIF21B, ELAPOR1, KHNYN, KIF23, SHISAL1, KDM5B, KIF5C, KCTD15, TMEM131L, KDM1A, KIF14, KIAA0753, POGLUT3, KIF4B, KIF22, KIT, KIAA0513, DELE1, KIF20B, KDM7A, KIAA1755, RESF1, KIF21A, CIP2A, MYORG, BTBD8, KIAA0232, KHDC4, KHK, KIF15, KIF20A, KIF19, KCTD8, KIF3B, KHSRP, NHSL3, BRD10, KLC2, LNPK, MATCAP2, KCTD16, KDSR, KIAA1217, KIF7, KCTD10, KIF13A, KIDINS220, KDM8, KDM2B, KDR, KIFC3, KIF13B, KIF26A, CFAP92
Column: 41698_2024_509_MOESM1_ESM.pdf-73-KCNU1

Genes (100): KRT8, KLHL14, KPNA7, KLK10, KPNA5, KNSTRN, KLK1, KLF17, KLHL3, KLHL15, KRABD3, KLHL4, KRCC1, LAMA1, KRT7, KLKB1, KRABD1, KLHDC9, KY, KRT80, KLHL25, KLF7, KLRF1, L3HYPDH, LAGE3, KYNU, KLHL41, LAMA3, KLF8, KYAT3, KLF2, KPNA2, KRT222, KLF3, KLHL33, KRT15, KLF15, KLHL36, KPNB1, KMT2B, KLHDC8A, LAMA2, KLHL24, KLHDC2, KNTC1, KLF16, KRT10, KLHL2, KRR1, KLHL42, KLHDC1, KLHL17, LAG3, KLHL28, KRT14, KLHL6, KRABD2, KLF5, KLRG2, KRT18, KLHL38, KSR1, KLF12, L1CAM, KRTCAP3, L3MBTL4, KLHL10, KLHL21, KLHL13, KRIT1, KLHL9, KLF9, LAMA4, KRAS, KREMEN2, KRTAP13-2, KLK6, KLHL32, KRT86, KLHL20, KRT19, KLRB1, LACTB, KLRC4, KLHL35, KPNA1, KLF6, KLRD1, KLRC1, KRI1, KLHL26, KNOP1, KYAT1, KMT2D, LACC1, KREMEN1, LAIR1, KLHDC8B, KLHL23, L1TD1
Column: 41698_2024_509_MOESM1_ESM.pdf-74-KLC3

Genes (100): CIMAP2, LDOC1, LIAS, LIMK1, LARP6, LCN15, LHCGR, LIG1, LDLR, LDHC, LDHB, LAT2, LARP1, LHFPL2, LHFPL1, LAMB3, LCN10, LCAT, LCP1, LCP2, LBR, LEPR, LIMD2, LHX4, LARP4, LGR6, LGALS1, LBH, LIN7A, LIN54, LANCL2, LDB3, LIMS2, LARGE1, LCA5, LASP1, LGI2, LGI3, LGI1, LIF, LGALS12, LANCL1, LDB2, LEO1, LGSN, LHFPL6, LDLRAD4, LGALSL, LAPTM5, LARP7, LGALS3, LIMK2, LGR4, LAMC2, LBX2, LAPTM4A, LHX2, LARS2, LCORL, LGALS2, LAX1, LIG3, LHX6, LCN6, LEF1, LDLRAD2, LILRB2, LFNG, LGI4, LGALS9, LAMC1, LGR5, LCOR, LDB1, LIMS1, LAMTOR3, LDHA, LGALS9C, LGALS8, LEFTY2, LAMC3, LEPROT, LEFTY1, LGMN, LGALS9B, LATS1, LAT, LAYN, LAP3, LHPP, LDHD, LAS1L, LAPTM4B, LCN2, LIME1, LIMS4, LEP, LGALS3BP, LAMTOR1, LDLRAD3
Column: 41698_2024_509_MOESM1_ESM.pdf-75-LAMB2

Genes (99): LZTS1, LY6K, LRRTM1, LSR, LUZP1, LRRC56, LYPLA1, LRRC34, DNAAF11, LYAR, LTBP4, LRRC4C, LSM14B, LRRC8D, LSP1, LUZP2, LTBP2, LSM4, LUC7L3, LRRC61, LY96, LRRN3, LRRC3C, LY9, LSM14A, LYPLAL1, LRRC3B, LRRC66, LRRN2, LSG1, LYVE1, LRRC40, LURAP1L, LYN, LY6E, LRRC73, LRRN4CL, LRRC59, LRRC58, LYNX1, ETFRF1, LRRC27, LRRC37A3, LUM, LYG1, LRRC42, LRRCC1, LSM12, LUC7L, LRRC31, LRRC49, LYPD3, LYPD6, LRRC28, LRRC4B, LRRN1, LYL1, LTC4S, LRRC8C, LY86, LY75, LSMEM1, LRRTM2, LY6D, LRRTM4, LRRIQ1, LRRC63, LSAMP, LURAP1, LRRC32, LRRN4, LRRK2, LSM6, LRRC37B, LYRM1, LXN, LYZ, LRRC39, LRRC70, LYRM2, LTBP3, LRRC3, LYPLA2, LSM11, LRRC8E, LZTR1, LSM5, LRRC4, LTBP1, LRRC25, LRWD1, LVRN, LRRC38, LRRC45, LRRC26, LRSAM1, LYST, LRTOMT, LYRM9
Column: 41698_2024_509_MOESM1_ESM.pdf-78-LRRC2

Genes (100): MAFF, MAGEA3, MAL2, MAB21L3, MAN2B2, MAGOHB, MAF, MAGEL2, MAD2L1, MAN1B1, MAPRE3, MAP1S, MAP6, MAP3K10, MAGED1, MAL, MAP2K2, MAP2, MAGT1, MAGEA12, MAN2C1, MAP3K3, MAPK10, MAP1B, MAEL, MAEA, MAPRE1, MAP6D1, MAFK, MAMSTR, MALRD1, MANF, MAGEC1, MAML3, MAGEH1, MTARC2, MAP4K4, MAGEA10, MAP10, MAGEE1, MAB21L2, MANBAL, MANSC1, MAP7, MACF1, MAB21L1, MAOA, MAP3K1, MAN2A1, MAP2K1, MAML2, MAPK6, MAP9, MAFB, MAMDC2, MAK16, MAP1LC3C, MAP1LC3A, MALT1, MAP2K3, MAP3K6, MAP3K12, MAD2L2, MAF1, MACROD1, MAGEC3, MAGI2, CFAP91, MAP3K8, MAP4K3, MAP4K5, MAGI1, MAN2B1, MANEAL, MAN2A2, MACROD2, MAGEA6, MAP3K5, MACC1, MAFA, MAGEB6, MAPK9, MAGEA11, MAD1L1, M1AP, MAPK8IP1, MAP4K2, MAPRE2, M6PR, MADD, MAGEA1, MAP1A, MAN1C1, MAP3K14, MAPK11, MAP3K9, MAP3K7CL, MAGEF1, MAN1A1, MAFG
Column: 41698_2024_509_MOESM1_ESM.pdf-79-LZTS3

Genes (99): MDH1B, MASP1, MCTS1, CGAS, MECP2, MDP1, MC1R, MEGF10, MCUR1, MED14, MCM8, MEIOB, MBD5, MAX, MBTPS2, MAST3, MECOM, MBP, MED4, MEIS2, MARK2, MED26, MCM4, MAVS, MCAM, MBNL1, MED8, MEIKIN, MAZ, MCMDC2, MBLAC2, MCOLN3, MATN2, MAU2, MCF2L2, MDFIC, MCC, MBD6, MARCHF6, MCCC1, MAST1, MCTP2, MCRS1, MCM9, MARK1, MDK, MDH2, MBD1, MATK, MCU, MBD4, MARVELD1, MCM7, MCOLN2, MCIDAS, MEGF8, MBD3, MED30, MBNL3, MARCO, MEF2C, MELK, MED16, MARCHF2, MCF2L, MED17, MCRIP1, MED20, MED31, MED10, MDGA1, ME1, MCM10, MBIP, MBNL2, MED1, MCF2, MCM6, MARCHF3, MED13L, MARS2, MEIS1, MCHR1, MCEE, MED27, MBTPS1, MAST4, MDFI, MCM2, MEDAG, MEGF6, MCM3, MCM5, MASTL, MEI4, MEIS3, MATN3, MEI1, MBOAT7
Column: 41698_2024_509_MOESM1_ESM.pdf-80-MARCH1

Genes (99): MET, MIB2, MGA, MFAP3L, MGMT, MFSD8, METTL16, MIIP, MERTK, MRTFB, SLC60A2, MKKS, TMT1A, MLF2, METTL13, MGST3, MLPH, MLLT10, METTL2B, MITF, MFAP5, MGST1, MLLT11, MKLN1, MFAP2, MID1, MICAL1, MEMO1, METAP2, MGRN1, MICAL2, MIXL1, MFNG, METTL14, METTL24, MGAT4C, MFSD1, TLNRD1, MLF1, MLIP, MESP2, MFSD6, MIS18BP1, MINPP1, MEX3A, MID1IP1, MGARP, METTL9, MILR1, MRTFA, MICU1, EEF1AKMT3, MGAT2, METTL25, MINK1, MEOX1, MKX, SLC49A3, MFGE8, MGAT5B, MEOX2, MIA2, METTL15, METAP1, MFSD12, METTL1, MGST2, MKI67, MICU2, MGP, MGAT1, MIF4GD, MFHAS1, MID2, MGAT4A, MEN1, MFAP4, MFSD2A, SLC60A1, MICU3, MLLT1, MITD1, MFAP1, METTL2A, MGAT4B, MGME1, METRNL, MGAT3, METTL3, MISP, MEX3D, MLLT3, METTL6, MKRN3, MKNK1, AFDN, MIS18A, MLKL, EEF1AKMT2
Column: 41698_2024_509_MOESM1_ESM.pdf-81-MELTF

Genes (99): MPL, MMRN1, MOGAT3, MRPL3, MOB2, MOCS2, MPST, MRPL12, MMS19, MMP23B, MMACHC, MND1, MMS22L, MRPL45, MPLKIP, MPV17L, MPO, MPV17L2, MMP16, MPHOSPH8, MRGPRF, MPHOSPH10, MRPL17, MRPL42, MRPL11, MPEG1, MRGBP, MPHOSPH6, MMRN2, MRFAP1, MORN3, MRPL23, MRM2, PALS1, MRPL39, MRPL1, MOB3A, MPPED2, MPZL3, MOV10L1, MMP24, MPP1, MPZL2, MPP4, MRPL51, MORF4L1, MOCS3, MNDA, MRPL13, MRC2, MRAP2, MMP8, MMP27, MR1, MOCS1, MON2, MPP3, MRE11, MOV10, MNT, MMP17, MPPE1, MMP2, MRPL48, MMP13, MMP19, MRFAP1L1, MPC1, MPI, MOCOS, MROH6, MRAS, MRC1, MRPL30, MPZ, MRAP, MRPL14, MRI1, MORC3, MMP14, MRPL2, MPDZ, MRPL28, MMD, MPHOSPH9, MRPL36, MOSPD1, MPC2, MOGS, MME, MROH8, MRPL22, MMP10, MRPL37, MOB3C, MMAA, MORN2, MNX1, MRO
Column: 41698_2024_509_MOESM1_ESM.pdf-82-MLYCD

Genes (98): MRPS17, MSANTD3, MUC13, MTHFD1L, MRPL57, MS4A4E, MTHFD2, MT1F, MTOR, MSRA, MRRF, MSMO1, MST1, MTURN, MTMR1, MT1M, MSS51, MTSS1, MTERF4, MSRB3, MUC8, MVB12B, MTCL1, MSLN, MT1G, MRPS25, MTMR14, MTMR6, MRPS30, MRTO4, MS4A2, MTMR10, MSH2, MSI2, MSR1, MSN, MTUS1, PWWP3B, MSRB2, MT1X, MT3, MS4A14, MTTP, MS4A4A, MSTN, MTMR2, MMUT, MTMR12, MS4A7, MRPS2, MRPS34, MSANTD4, MTHFD2L, MTMR11, MT1A, MTA2, MTRR, MTBP, MST1R, MUC20, MTFR1L, MUSK, MTPAP, MRPS9, MRPS27, MUC5B, MUC17, MTCH2, MTUS2, MTMR8, MUC1, MSC, MRPS5, IRAG1, MUC16, MTA1, MUSTN1, MRPL54, MTF2, MRPS16, MRPS35, MUC12, MTMR3, MTSS2, MTFR2, MTM1, MS4A1, MRPS22, MSH6, MTIF3, MTFR1, MRPL9, MS4A6A, MTERF2, MTFP1, MTX1, MRPS31, MTAP
Column: 41698_2024_509_MOESM1_ESM.pdf-83-MRPL53

Genes (100): NANP, MYOT, N4BP2L1, MX2, NAALAD2, MX1, NAP1L1, NAP1L3, MYOC, NAAA, MYL12B, MYO10, MYO1E, MYO9A, MYO7B, MYCT1, MYO7A, MYO1H, MXRA5, NANS, MYEF2, MYH11, NAGPA, MYH4, MYO1F, MYL9, NAA30, NAA15, NAIP, MYL6, NAP1L2, NACC1, MXRA7, MZT1, MYOF, MYT1L, NAB1, NADSYN1, N4BP2, NAIF1, MYRF, MYLK4, MYH8, NAA40, MYOZ3, MYH9, NAA50, MYO6, MYO15A, NACAD, MYCBPAP, MYEOV, MXRA8, MYO18B, NAALADL1, MXD4, MYO16, N4BP2L2, MYOZ1, MYLIP, NABP2, MYO1A, NABP1, NAA11, MYBL1, MYOM1, MYBPC1, NAA25, MYO1G, MYO19, N4BP3, NAGK, MYH15, NAE1, MYL7, MYL5, MYDGF, NAGLU, MYBBP1A, HEMK2, MYB, MYLK, NAALADL2, MYL12A, MYD88, MYRIP, NAA38, MYOZ2, NADK2, MYADM, MZT2B, MYRFL, NANOS1, MYO1D, NAA35, MYSM1, MYBL2, MYC, MYH10, MYOCD
Column: 41698_2024_509_MOESM1_ESM.pdf-84-MVK

Genes (100): MT-ND3, NCAPD2, NCAPH, NDUFC1, NCBP2AS2, NDUFA2, NDRG1, NAPEPLD, NCF2, NDNF, NBPF4, NEGR1, NCAPG2, NCOA2, COXFA4, MT-ND5, NDUFA7, NBPF14, NCDN, NDUFB7, NCF4, NECAB2, NBPF9, NDUFS6, NCBP1, NEDD1, NEDD9, NECTIN1, NDOR1, MT-ND1, NDST2, MT-ND2, NDUFA5, NCAPG, NAV3, NDC1, NDUFC2, NCOR2, NEK1, NCAPD3, NAT10, NATD1, NAPA, NCR3LG1, NBPF12, NAPSA, NEFH, NDC80, NAP1L5, COXFA4L2, NEIL1, NCK2, NDUFB2, NEK2, NDP, NDRG2, NCS1, MT-ND4L, NCOA3, NDUFAF5, NCAM1, NCEH1, NCKAP5L, NCMAP, NCKAP1, NCCRP1, NEFM, NCLN, NBPF8, NEDD4L, NDUFA13, NDUFB11, NBEA, NDUFS4, NCALD, NDFIP1, NCOA6, NCAM2, NEIL3, NASP, NDFIP2, NARS2, NAPB, NEK10, NBEAL1, NCF1, NCOA1, NAXE, NAPG, NECAB1, NAT16, NDUFA6, NBPF6, NCKAP1L, MT-ND4, NUCLEOLIN, NECTIN4, NDUFA10, NDN, NDUFS7
Column: 41698_2024_509_MOESM1_ESM.pdf-85-NAP1L4

Genes (100): NFATC1, NIFK, NKAIN2, NFE2L2, NGF, NFATC4, NEMF, NFE2L3, NME5, NME1, NKX2-8, NKX3-1, NIPSNAP3A, NFS1, NIPSNAP1, NLGN1, NHP2, NLN, NIPAL2, NINJ1, NLRC5, NFE2L1, NGLY1, NLGN4Y, NEURL1B, NLRC3, NFKB2, NIPA2, NEMP1, NFU1, NHEJ1, NKIRAS1, NEK6, NKG7, NENF, NFKBIZ, NETO1, NFATC2, NLGN4X, NFIA, NLRC4, NKAIN1, NMBR, NIT1, NEXN, NHLRC4, NIPBL, NFXL1, NKRF, NELFCD, NINJ2, NKX2-1, NISCH, NLE1, NFKBIA, NLGN3, NEURL1, NF2, NKTR, NES, NKAPL, NHLRC3, NEU3, NID2, NID1, NIPAL1, NIP7, NFIX, NME7, NIPA1, NLRP12, NLRP3, NINL, NET1, NHSL2, NFIB, NKX3-2, NGEF, NIPSNAP3B, NLRP1, NFASC, NELFB, NHLRC1, NKAIN4, NEURL2, NLK, NEO1, NETO2, NMD3, NGFR, NLGN2, NFAM1, NFRKB, NFE2, NICN1, NELL2, NEK7, NKD1, NF1, NFYB
Column: 41698_2024_509_MOESM1_ESM.pdf-86-NEK3

Genes (99): NPY2R, NR6A1, NPTX2, NQO1, NOD2, NOC3L, NPR2, NOX4, NPHP4, NPC1, NR2F2, NPY4R, NR2F6, NPC1L1, NOC4L, NPY1R, NOP56, NNAT, NOVA2, NMU, NMNAT3, NMNAT2, NPHP1, NNT, NPTN, NPL, NPFF, NMNAT1, NRG2, NOP2, NOVA1, NOL11, NPIPB15, NOP58, NOL6, NR1D2, NOD1, NRCAM, NRK, NRG3, NMI, NOTCH3, NPIPB11, NPAS4, NPAS3, NPM3, NOS1, NR1H3, NPTXR, NR1H2, NOMO1, NOS1AP, NPM1, NONO, NOS2, NRAS, NOP16, NOMO2, NR2F1, NPR3, NOG, NR2C2AP, NRIP2, NRIP1, NPIPB5, NOLC1, NOM1, NPR1, NOC2L, NPTX1, NOB1, NRG4, NRIP3, NNMT, NR1D1, NPRL3, NPAS2, NOXO1, NPLOC4, NPIPA5, NMUR1, NPDC1, NRDC, NPC2, NPIPA3, NOTUM, NRBP2, NPHP3, NREP, NR3C2, NOCT, NPAT, NOSTRIN, NR1H4, NOP14, NMT2, NMRK1, NPY5R, NOL10
Column: 41698_2024_509_MOESM1_ESM.pdf-87-NME8

Genes (100): OAS1, NUDT1, NUP62CL, NTNG2, NUDT19, NUP133, NUP88, NXPH3, NUP107, NUFIP2, NRXN1, NXN, NT5DC1, NTN3, NUP160, NRXN2, NWD2, NUBPL, NUDT5, NUDT4, NTF3, NUTM2D, NT5C1A, NTHL1, NT5E, NUAK1, NSMCE1, NUP214, NSRP1, NTRK3, NUDT21, NRTN, NUS1, OARD1, NUBP2, NUSAP1, NUDT16, NRP1, NUFIP1, NUCB1, NT5DC4, NT5C3A, NUPR2, NUDT15, NUP85, NUMA1, NUP50, NSUN6, NUPR1, NSUN5, NUP93, NXNL2, NT5DC3, NUP155, NTAN1, NUDT2, NRN1, NTN5, NTN4, NTM, NUDCD1, NTRK1, NYNRIN, NUDC, NUDT11, NUDT3, NUAK2, NTN1, NRP2, NSUN2, NUF2, NUDCD2, NUP153, NVL, NUP58, NUDT9, NUDT10, NSUN7, NUP188, NRROS, NUP205, NUP210, NUP37, NTF4, NXF1, NUP98, NTMT1, NXT2, NUCKS1, NUP62, NTSR1, NYAP2, NUTM2E, NSG1, NSMCE4A, NT5DC2, NXF3, NUDT7, NTNG1, NTRK2
Column: 41698_2024_509_MOESM1_ESM.pdf-88-NRL

Genes (100): OLFM4, ONECUT2, OIP5, OASL, P2RX5, STN1, OLFML1, OSR1, ORAI1, OCIAD2, OXLD1, OR2G3, OTC, P2RX6, OCA2, OR51B2, OXR1, OR1F1, OR6A2, ORC6, OPN3, OPCML, OST4, ORM2, OXSM, OR51E1, CIMAP1C, OXCT2, OSBPL8, OLR1, OPRK1, OLA1, ORC1, ODF2, OTOA, OXCT1, OSMR, OGN, OR2B6, OGDH, ORMDL3, OPRL1, OSBPL3, OPTN, OR8D1, OXGR1, OSR2, OSCP1, P2RX4, OTOGL, ORMDL2, OAT, OBSL1, OR2L5, ORC2, OXTR, OSTM1, P2RY1, OSGEP, ORAI3, OAZ2, OLFM2, OGFRL1, OLFML2A, ORC5, OGFOD3, OTUD6B, OS9, OXER1, OR51B5, OGFOD1, ORMDL1, OR51B4, OLFML2B, ORAI2, CIMAP1B, OMD, ODF2L, OLAH, OFD1, OSTC, OGFR, ODC1, OTOG, OTULIN, P2RY10, OAS3, OR2L2, OCIAD1, OSM, OTX1, OSBP2, ONECUT3, OSBPL10, OPHN1, P2RX1, OTUD1, P2RX7, OXSR1, OLFML3
Column: 41698_2024_509_MOESM1_ESM.pdf-89-OAS2

Genes (100): PBX1, PANX2, PABPC5, PAIP2B, PARP10, PARG, PARVG, PARPBP, PAPPA2, PALD1, PBRM1, PARP1, PAPLN, PARP2, PARD3B, PAXIP1, PAFAH1B2, PAOX, PAQR8, P4HA2, PASD1, PALM, PA2G4, PARM1, PAGE1, PACSIN1, PAM, PAPPA, PAN3, PBLD, P3H4, PAK1IP1, PAEP, TENT4A, P4HB, PAPOLA, PARP6, PAK5, PARP3, PAG1, P4HA3, PAMR1, PABPC4, PBK, PARP15, PAIP2, PAQR4, PAX9, PATL1, PATL2, P2RY12, PABPC1L, PANX1, P3H1, PACSIN2, P3H3, PARP14, PACS1, PASK, PALMD, PAICS, PAIP1, PRKN, PARVA, PBDC1, PARD3, TENT4B, PATZ1, P2RY2, PACSIN3, PALLD, PALB2, PABPC1, PAK4, P3H2, PAK2, PAPSS2, PARP11, P2RY14, PACS2, PAFAH1B3, P2RY13, PBX3, PAK3, PARP9, PACRG, PARD6B, P4HA1, PARD6A, PBX4, PAQR6, PAN2, PAX6, PANK2, PCBD2, P2RY6, PBXIP1, PAQR5, PAWR, PARD6G
Column: 41698_2024_509_MOESM1_ESM.pdf-90-P2RY11

Genes (100): PCDH20, PCK2, PCOLCE, PDIA5, PDE4DIP, PCDH17, PDAP1, PCSK4, PCDH18, PDLIM7, PCP2, PDE6D, PDE1A, PCYOX1L, PDIK1L, PDCL, PDXP, PDZRN3, PCGF6, PCDH10, PCM1, PDE7B, PDZRN4, PDGFRB, PDE5A, PDLIM4, PCID2, PCSK2, PDIA3, PDCD10, PDZK1IP1, PCDH19, PDIA6, PDGFRL, PDE1C, PDHA1, PCDH1, PCK1, PDLIM3, PCNX1, PDXK, PCDH11Y, PCGF5, PCSK6, PDLIM2, PCDH12, PDSS1, PCED1A, PCNT, PDE3B, PDGFA, PDK3, PDCD11, PCMTD1, PCBP4, PCGF3, PDLIM1, PDK2, PDGFC, PCCA, PDZK1, PCMTD2, PDCD6, PCTP, PDZD7, PDXDC1, PDRG1, PDE1B, PCNA, PDGFRA, PDE11A, PCSK9, PDE4D, PDIA4, PDLIM5, PDK4, PDCD2L, PDPN, PDCD4, PDE9A, PCOLCE2, PCSK1N, PCP4L1, PCNX2, PDZD2, PCDH9, PCNX3, PCDH7, PCSK5, PCDH11X, NHERF4, PCYOX1, PCP4, PDGFD, PDIA2, PDE10A, PDPR, PDE6B, PCSK1, PDCD1LG2
Column: 41698_2024_509_MOESM1_ESM.pdf-91-PCBP3

Genes (100): PEAR1, PHF1, PEX5, PHF24, PHYKPL, PHYHIPL, PHYHIP, PELO, PELI2, PEX26, PHKG1, PHC1, PHF3, PIGA, PEX7, PHLPP2, PIEZO1, PFAS, PHACTR2, PHYH, PEX19, PHKA2, PHOSPHO2, PHF2, PIGBOS1, PGAP1, PIBF1, PHYHD1, PHC2, PEBP4, PFKM, PHF13, PHC3, PICK1, PGA3, PGRMC1, PGR, PEX11G, PECR, PHLDB1, PIF1, PHTF1, PGAM5, PELP1, CIMAP3, PHF7, PI15, PEX11A, PGF, PFKFB2, PI3, PGM5, PELI1, PID1, PEF1, PFDN2, PHF20, PEG3, PGP, PHF8, PECAM1, PER1, PI4K2A, PHOSPHO1, PGBD4, PHF10, PIAS4, PENK, PI16, PFKP, PHTF2, PIANP, PEX11B, PER2, PHF6, PFKFB4, PIAS1, PEBP1, PGGT1B, PER3, PGAM1, PIDD1, PGK1, PHB1, PGBD5, PHF20L1, PHACTR1, PFKFB1, PERP, PGAP2, PFDN5, PHF23, PEAK1, PGAP3, PIEZO2, PGM2, PGM2L1, PES1, PI4K2B, PFKFB3
Column: 41698_2024_509_MOESM1_ESM.pdf-92-PEA15

Genes (100): PLCXD2, PIK3CA, PITRM1, PIK3R3, PIN1, PLCXD1, PKP1, PLA2G4D, PINK1, PIK3R2, PINLYP, PITX1, PLA2G15, PLAC9, PLA2G2A, PLCE1, PLD5, PLCB2, PIGZ, PIK3R4, PIP5K1C, PIP5K1B, PKN3, PIM1, PIWIL2, PLA2R1, PLA2G4A, PLA2G4C, PLD6, PIK3CB, PIP5K1A, PKDREJ, PLAC1, PITPNM1, PIN4, PKNOX2, PLCB1, PLAC8, PLD1, PITPNC1, PIPOX, PIM2, PLAGL2, PLCL1, PLCXD3, PKD1L1, PLCB3, PIGP, PIK3R6, PIWIL1, PLA2G6, PIP4K2A, PITPNM3, PKHD1L1, PLCB4, PITX2, PLD4, PIP5KL1, PLBD2, PLAUR, PIK3R5, PIGS, PKM, PKP3, PJA2, PLAT, PLCG2, PIK3C2B, PIGQ, PLA2G7, PLCD4, PKD1, PKN2, PLCD3, PIK3AP1, PLB1, PJA1, PITX3, PLAG1, PLD2, PIGL, PLAU, PLCD1, PLBD1, PLA2G12A, PKDCC, PILRA, PIK3R1, PINX1, PIGU, PLD3, PKD2, PIR, PIGH, PKMYT1, PKIG, PIK3IP1, PIGG, PIWIL4, PLA2G5
Column: 41698_2024_509_MOESM1_ESM.pdf-93-PIGF

Genes (100): POLE3, PLEKHA3, PNRC1, POLR1A, PLN, POFUT1, PMPCA, PLEKHG1, POLD1, PNMA8B, PLEKHA2, PLIN3, PLEKHO2, PNLIPRP3, PLXNC1, PLLP, PLS1, PNO1, PLPP1, PNRC2, PLEKHM3, PML, PLEKHF1, PLVAP, PLPPR4, POLG, PMP22, PLEKHG5, POGK, PLXND1, PNMA2, POLE, PMAIP1, PMP2, PLGLB1, PLXDC2, PLEKHN1, PLIN1, PODN, POLI, PLPP7, PMM1, PNISR, POLD4, PLP1, PLXDC1, POLH, PMS2, PLTP, POLA1, POLG2, PNPLA2, PNMA8A, PNPO, PLEKHA8, PLEKHB1, POLQ, PLXNA3, PLOD2, PLEK2, PODXL, PLEKHA6, PNPLA7, PLEKHG4, POLD3, PLGRKT, PLSCR1, PNPT1, PLSCR4, PLK1, POLD2, POLE2, PLEK, PLXNB3, PLEKHH2, PMS1, PM20D1, POLK, PLK2, PMM2, PLPP2, PLEKHA1, PLK4, PLOD3, PLPP3, PLEKHA5, PODNL1, PODXL2, PLEKHO1, POC1A, PLOD1, POLA2, PLXNA4, PLP2, PLEKHA4, POLN, PNP, PLIN4, PLIN5, PNMT
Column: 41698_2024_509_MOESM1_ESM.pdf-94-PLEC

Genes (100): PPFIBP1, POLR3A, PPAN, PPP1R14A, PPP1R3C, PPP1R15A, POLR3D, PPM1N, PON2, PPFIBP2, PPFIA1, PPM1K, POU6F1, POTEF, POU3F3, PPP1CC, PPP1R7, PPM1H, POMC, POU2F1, PPP1R1C, POLR2E, PPHLN1, PPP2CB, PPIB, PPP2R3C, POLR1C, PPP1R12A, PPCS, POP7, PTPA, PPP1R12B, POLR2A, PPP1R3B, PPARD, PPP1R3G, POU2F2, SAXO4, PPOX, PPM1B, POLR2C, PPM1J, PPP1R1B, POU3F2, PPL, PPIA, POLR3G, PPBP, POLR3GL, PPP1R26, POM121, POU2F3, POU5F1B, PPID, PORCN, PPIG, POLRMT, POLR2K, PPM1M, PPP1R1A, PPP1R12C, POLR3F, POLR2D, POPDC2, PPP1R35, PPEF1, PPM1A, PPP1R14B, PPFIA2, PPP2R3A, PPM1G, POSTN, POMT2, PPP2CA, POLR3K, POLR2H, POLR3B, PPFIA4, PPAT, PPP1CB, PPIL1, PON3, POP1, PPP1R16B, POLR2I, PPP2R2C, POM121C, PPP1R15B, PPP1R21, PPP1R3E, PPP2R2A, PPME1, PPP1R13L, POMK, PPM1L, PPIH, PPP2R5A, PPA1, PPP1CA, PPFIA3
Column: 41698_2024_509_MOESM1_ESM.pdf-95-POLR1B

Genes (99): PRR11, PPT1, PRDX1, PRDM16, PRPH2, PRPF39, PRKAG3, PRELID2, PROSER3, PROS1, PRCD, PROM2, PRELID3A, PRKCH, PRIM2, PRELP, PPP6R1, PPP6R2, PRMT2, PRCP, PROK1, PRICKLE3, SLC66A3, PRKCG, PRPF19, PRPF38A, PRKRA, PRKACB, PRLR, SLC66A1, PROSER1, PREX2, PRCC, PRDM2, PRG4, CAVIN3, PRDX4, PRR14, PRDM12, PRKCA, PRDM10, PRKD2, SLC66A2, PRAME, PROSER2, PRPS1, PPRC1, PRPSAP2, PRKDC, PRKAG2, PRKG1, PRPS2, PRKCQ, PREX1, PROCR, PRPF3, PRPF4, PRMT7, PRELID1, PPP4C, PRAM1, PRF1, PRC1, PRPF18, PPP3CC, PPP3CB, PRKCZ, PRDM15, PRPF40B, PRNP, PRR13, PRKD1, PROM1, PRDM8, PRKX, PREP, PRIM1, PQBP1, PRICKLE1, PRKCI, PRELID3B, PROX1, PRICKLE4, PRMT3, PRDX5, PRKAR2A, PPWD1, PRDM11, PLPBP, PRKAR1A, PRKAB1, PRDM1, PRKAR2B, PRIMPOL, PRICKLE2, PRDM5, PRMT6, PRDM6, PRMT5
Column: 41698_2024_509_MOESM1_ESM.pdf-96-PPP2R5B

Genes (97): PRRX2, PRR5L, PTGES, PTAFR, PSMA1, PTN, PSMD2, PTBP1, PSMA2, PRX, PTGIR, PRR16, PTHLH, PTK2B, PTBP3, PSRC1, PRSS56, PTP4A1, PTOV1, PRRG4, PTPMT1, PSG5, PSME1, PSCA, PSIP1, PRR19, PSMC3, PTGR1, PSG9, PRSS35, PSMD3, PRRT3, PSMD10, PRRC2B, PSMD14, PTCHD1, PSMA4, PRSS8, PSMD5, PSMD7, PSMG1, PTH1R, PTP4A2, PRRX1, PSG4, PTDSS1, PRSS21, PSD4, PSME3, PTGS2, PSKH1, PTK6, PTGER1, PTGFR, PTGFRN, PSMG3, PSMG2, PRUNE2, PSMF1, PTCHD4, PTDSS2, PRSS12, PRR7, PSTK, PTCH2, PSTPIP1, PSMA7, PSMB10, PSAP, PTGIS, PTGS1, PSMC3IP, PRRG1, PSMA5, PSMD11, PRR29, PRRT4, PSMB2, PSAT1, PTGER2, PSAPL1, PRRT2, PSPH, PRRC1, PSG6, PSME4, PSMB7, PSMD12, PTP4A3, PRRC2C, PSD2, PTGDR, PTGES2, PTGES3, PTGER3, PTEN, PTGDS
Column: 41698_2024_509_MOESM1_ESM.pdf-97-PRR14L

Paper: PMC10828394 (part 2 of 3)
